Source: Rummagene, which extracts columns of genes from supplementary tables. Genes are given as human symbols even where the study used another organism, and not in the table's order.

Genes (8): ABCG2 AHR BDNF CYP1A1 EFCAB5 GCKR MLXIPL POR
Column: ADD-112-1842-s001.docx-0-Gene; ADD-112-1842-s001.docx-2-Gene
Caption: 156 μM and p‐coumaric acid (microsomes 247 μM, supersomes 243 μM) (Supporting information, Figs **S1**)  Table S1 Phenotypes associated with included single nucleotide polymorphisms (SNPs) as reported in the genome‐wide association study (GWAS) Catalog and/or PubMed. Table S2 The inhibitory potency of caffeic acid, quercetin, p‐coumaric acid and 8‐methoxypsoralen (positive control) on nicotine metabolism by CYP2A6. Table S3 Genetic variants used as proxies for smoking heaviness and tea and coffee consumption in unrelated European individuals in UK Biobank. Table S4 Characteristics of the UK Biobank analysis sample (n = 8072). Figure S1 Inhibition of cytochrome P450 1A2 (CYP2A6) activity by caffeic acid. Figure S2 Inhibition of cytochrome P450 1A2 (CYP2A6) activity by p‐coumaric acid. Figure S3 Inhibition of cytochrome P450 1A2 (CYP2A6) activity by 8‐methoxypsoralen  Click here for additional data file

Paper: PMC5600104
